Paper: PMC6366899
Source: Rummagene, which extracts columns of genes from supplementary tables. Genes are given as human symbols even where the study used another organism, and not in the table's order.

Column: elife-37527-supp2.xlsx-NPC_migrationgenesonly_edgeR-Supplemental_Table_S2_List_of_genes_category_of_migration_differentially_expressed_in_nonhuman_primates_versus_human
Caption: to cellular migration (Fisher’s exact test, p<1.07e-24) (Figure 1F, Figure 1—figure supplement 1E and **Supplementary file 2**)  Table showing the list of genes in the Gene Ontology (GO) category of migration that are differentially expressed in nonhuman primates versus human
Genes (52): ABR, ADA, ADAM8, ANGPT2, BMP2, CCBE1, CD300A, CEND1, CXCL3, CYP1B1, DAPK2, DCN, DPYSL3, EGR3, ELP6, ENPEP, EPHA3, F10, F2RL1, FGF10, FLRT2, FSCN2, GREM1, HOXA5, HOXA7, HOXB9, HYAL1, ICAM1, IFITM1, IL36G, ITGA2, ITGA3, ITGBL1, KANK1, LGALS3, MERTK, NUS1, PARP9, PLA2G7, POSTN, PPIL2, PTP4A3, RHOB, SEMA3C, SIX4, SLC7A9, SLIT2, STK10, TNFRSF10B, TWIST2, ULK4, ZP3
